Paper: PMC8460769
Source: Rummagene, which extracts columns of genes from supplementary tables. Genes are given as human symbols even where the study used another organism, and not in the table's order.

Column: table1.docx-0-Table_S1_474_differential_expression_genes_between_low-_and_high-TMB_groups
Caption: Click here for additional data file
Genes (471): AADAC ABCA8 ABCC9 ABI3BP ACKR1 ACTA2 ACTC1 ACTG2 ACTL8 ADAM23 ADAM33 ADAMTS8 ADAMTSL3 ADCY5 ADGRD1 ADH1A ADH1B ADH4 ADH7 ADRB2 AGTR1 ALB ALDH3A1 ANGPTL1 ANK2 ANKRD35 AOC3 AOX1 APCDD1 APOA1 APOD ARHGAP40 ARHGEF25 ARHGEF26 ARL4D ARRDC5 ASB2 ASB5 ASCL1 ASPNAT ATOH8 ATP1A2 ATP1B2 AVIL BARX1 BCHE BEND5 BEX4 BHMT2 BLK BMP3 BNC2 BOC C14orf132 C16orf89 C1QTNF3 C1QTNF7 C2CD4A C7 C8G C8orf88 CACNA1C CACNA1H CADM3 CALCA CALD1 CAND2 CASQ2 CAVIN2 CCDC136 CCDC80 CCKAR CCKBR CCL19 CCL21 CCL23 CCR7 CD1C CD207 CDC6 CDH2 CDO1 CFL2 CH25H CHL1 CHRDL1 CHRDL2 CHRM2 CHRNA3 CILP CLDN10 CLEC3B CLIP3 CLMP CNN1 CNR1 CNTN1 CNTN4 COL14A1 COL22A1 COL23A1 COL4A6 CPA2 CPA3 CPED1 CPM CPXM2 CR2 CRISPLD1 CRP CRYAB CSRP1 CSTA CTNND2 CX3CR1 CXCL17 CYP17A1 CYP1B1 CYP4B1 CYS1 DAAM2 DACT3 DAPL1 DDR2 DES DLX5 DMD DNAJB5 DNER DPEP3 DPT DPYSL3 DTNA DZIP1 ECRG4 EFNA3 ELN EML1 ENTREP1 EPHA3 EPHA7 ERP27 FAM107A FAM13C FAM180A FAXDC2 FBXL22 FCER1A FCER2 FCRL1 FCRL3 FDCSP FEZF1 FGA FGF10 FGF2 FGF7 FGG FHL1 FILIP1 FLNA FLNC FLRT2 FMO2 FNBP1 FOXF1 FOXP2 FRZB FST FXYD6 GALNT17 GAPT GASK1A GC GDNF GFRA1 GHR GHRL GLRB GLYATL2 GNAO1 GNG4 GNG7 GPA33 GPR15 GPR20 GPR27 GPR87 GPRASP1 GREM2 GRID1 GRIK5 GSTM5 HAND2 HAS1 HAS3 HHIP HLF HOXA10 HOXA11 HOXA13 HOXA9 HP HSPB6 HSPB7 HSPB8 HTR1B IGF1 IL10 INHA INMT IRAG1 ITGA7 ITGA8 ITIH2 ITIH5 JAM2 JCHAIN JPH2 KCNE2 KCNH2 KCNH3 KCNJ15 KCNK3 KCNMA1 KCNMB1 KIF1A KRT5 KRTAP3-1 LAMA2 LAMP5 LDB3 LEFTY1 LGALS9B LGI2 LIMS2 LINGO3 LIPF LMO3 LMOD1 LONRF2 LOXL4 LRRN4CL LTF LYPD2 MAL MAMDC2 MAP1B MAP6 MAPK10 MEOX2 METTL24 MFAP4 MGAM MGP MICU3 MORN5 MOXD1 MPDZ MRGPRF MS4A1 MS4A2 MSMB MSRB3 MYBPC1 MYH11 MYL9 MYLK MYOC MYOCD NACAD NAP1L3 NAT2 NBEA NCAM1 NCCRP1 NEGR1 NEXN NFASC NGFR NHSL2 NIBAN1 NIBAN3 NIPAL4 NKX6-2 NLGN4Y NNAT NOS2 NPR3 NPTX1 NPY NPY1R NRXN2 NRXN3 NTN1 NXPH3 NXPH4 OGN OMD P2RX1 P2RY14 PAGE1 PCLO PCP4L1 PDE1B PDE3A PDE7B PDLIM3 PDZD4 PDZRN3 PDZRN4 PENK PGA3 PGM5 PHYHIPL PI15 PI16 PLA2G1B PLA2G5 PLIN4 PLN PLXNA4 PODN POPDC1 POPDC2 PPP1R12B PPP1R14A PPP1R1A PPP1R1B PPP1R3C PRELP PRICKLE2 PRIMA1 PRKAA2 PRKCB PRR29 PRRG3 PRSS1 PRSS2 PRSS27 PRUNE2 PSAPL1 PSD PTCH2 PTGDS PTGER1 PTGER3 PTGFR PTGIS PTN PYGM RAB9B RASGRP2 RBM24 RBMS3 RBP1 RBPMS2 RCAN2 RDH12 REEP2 RERG RERGL RET RGMA RIPOR2 RNF150 RNF180 ROR2 RPL22L1 RTL1 RUNX1T1 S100A1 SAMD11 SCARA3 SCARA5 SCG5 SCGB3A1 SCN4B SCNN1B SCRG1 SCTR SCUBE1 SCUBE2 SELP SEMA3E SEMG1 SERPINA3 SERPINA5 SERPINA6 SETBP1 SFRP1 SFRP5 SGCA SGCD SHISA3 SHISAL1 SHISAL2A SIGLEC6 SLC26A9 SLC2A4 SLC38A3 SLC9A4 SLCO1B3 SLIT2 SLIT3 SMAD9 SMOC2 SMTN SORBS1 SOX15 SOX2 SOX21 SOX8 SPARCL1 SPDYC SPEG SPESP1 SPIB SPINK5 SPON1 SPX SSC5D SST SSTR5 STON1 STUM SUSD4 SVEP1 SYN2 SYNC SYNM SYNPO2 TAC1 TACR2 TAGLN TCEAL2 TCEAL7 TENT5B THBS4 TIPE3 TLR10 TMEM100 TMEM252 TMEM35A TMOD1 TMTC1 TNFSF9 TNN TNS1 TNXB TP63 TPM2 TPSAB1 TPSB2 TSPAN32 TTLL7 TUBAL3 TUBB2B UPK1B VIP VSIG10L VTN WNT2B XCR1 XG ZBTB16 ZCCHC24 ZIC5 ZNF334 ZNF750 ZSCAN18

Column: table3.docx-0-Table_S3_Correlation_of_11_hub_genes_expression_with_immune_infiltration_level
Caption: Click here for additional data file
Genes (11): CCL21 CDC6 CPA3 LAMP5 NLGN4Y NPR3 PLA2G5 PPP1R1B SCGB3A1 UPK1B XG

Column: table2.docx-0-Table_S2_Prognosis-related_DEGs_identified_by_univariate_Cox_regression_analysis
Caption: Click here for additional data file
Genes (107): ABCA8 ABCC9 ACTA2 ADAMTS8 ADGRD1 APOD ASB5 ATP1B2 BEND5 BEX4 BNC2 C14orf132 C7 C8orf88 CASQ2 CCL21 CDC6 CDH2 CDO1 CH25H CHRDL1 CHRDL2 CHRM2 CHRNA3 CILP CNTN1 CNTN4 COL4A6 CPA3 CPED1 CRYAB CX3CR1 CYP1B1 DAAM2 DDR2 DPYSL3 ECRG4 EFNA3 EPHA3 FAXDC2 FGF10 FGF7 FLRT2 FOXP2 FRZB FXYD6 GC GHR GLRB GPRASP1 HSPB7 HSPB8 IRAG1 ITGA8 ITIH5 KCNMA1 LAMA2 LAMP5 LMO3 MAP1B MAP6 MAPK10 MEOX2 MFAP4 MGP MICU3 MPDZ MSRB3 NAP1L3 NLGN4Y NPR3 NRXN3 OMD PDE1B PDE3A PDE7B PLA2G5 PPP1R1B PRICKLE2 PRUNE2 PTCH2 PTGFR RBMS3 RCAN2 RDH12 RNF150 RNF180 ROR2 RUNX1T1 SCGB3A1 SCRG1 SELP SERPINA5 SETBP1 SGCA SIGLEC6 SLIT2 SPARCL1 SPON1 TACR2 TCEAL7 TIPE3 TMEM100 TMOD1 TMTC1 UPK1B XG
